Gene lists read by software from the paper's tables and supplementary files (Rummagene). Names were converted to human gene symbols, whatever the organism studied; row order is not kept.

Genes (21): AHNAK2, CSMD3, FAT3, FCGBP, FLG, FLG2, GAPDH, HMCN1, KMT2C, LRP1B, LRP2, MACF1, MDN1, MUC16, MYH4, RYR1, RYR2, SI, TP53, TTN, USH2A
Column: Table1.DOCX-0-Primer
Caption: Click here for additional data file

Paper: PMC8974491
